Paper: PMC12770177
Gene lists read by software from the paper's tables and supplementary files (Rummagene). Names were converted to human gene symbols, whatever the organism studied; row order is not kept.

Column: 12672_2025_3775_MOESM6_ESM.docx-0-Gene_Symbol
Genes (108): ABL1, ABL2, ACVR1, ALKBH2, ALKBH3, APC, ARID1A, ARID2, ATM, ATR, ATRX, BAP1, BARD1, BLM, BRCA1, BRCA2, BRIP1, CHEK1, CHEK2, CLSPN, DDB1, DDB2, DMC1, DNA2, ERCC1, ERCC2, ERCC3, ERCC4, ERCC5, ERCC6, ERCC8, FANCA, FANCB, FANCC, FANCD2, FANCE, FANCF, FANCG, FANCI, FANCL, FANCM, FEN1, H2AX, HERC2, LIG1, LIG3, LIG4, MLH1, MLH3, MRE11, MSH2, MSH3, MSH6, MUTYH, NBN, NHEJ1, PALB2, PARP1, PARP2, PCNA, PMS1, PMS2, POLB, POLD1, POLE, POLG, POLH, PRKDC, RAD1, RAD17, RAD18, RAD21, RAD23A, RAD23B, RAD50, RAD51, RAD51B, RAD51C, RAD51D, RAD52, RAD54L, RBBP8, RECQL, RECQL4, REV1, REV3L, RPA1, RPA2, SLX1A, SLX4, SMC1A, SMC3, SPIDR, TOP1, TOP2A, TOPBP1, TP53BP1, TREX1, WRN, XRCC1, XRCC2, XRCC3, XRCC4, XRCC5, XRCC6, YWHAB, YWHAE, YWHAG
